Gene lists read by software from the paper's tables and supplementary files (Rummagene). Names were converted to human gene symbols, whatever the organism studied; row order is not kept.

Genes (7): ITCH NEDD4 TRIP12 UBE3A UBR5 WWP1 WWP2
Column: cells-14-00069.nxml-Table_1-HECT_E3Ligase

Paper: PMC11763706
